Source: Rummagene, which extracts columns of genes from supplementary tables. Genes are given as human symbols even where the study used another organism, and not in the table's order.

Genes (69): TDRD1, OTX1, DDX43, SFRP1, ATP1A2, MTNR1A, ICAM5, MS4A8, RAMP1, ALDH3A1, HEPACAM2, CFAP99, MUC5AC, PI3, SACK1F, CASP5, TF, NTNG1, RGS6, AQP5, ISLR2, HOXB7, DRC7, FMO2, NKD1, TTC29, ADGRF1, SLC30A8, CROCC2, RSPO2, TGM3, CCDC187, MAP1LC3C, GDA, SLITRK5, NTRK2, XDH, XPNPEP2, SLC34A2, VWA3B, DACT2, ST6GALNAC5, S100B, ESRRG, TGFBR3L, HOXA2, ERBB4, RSPH1, H1-6, TRDN, RBP3, EYA4, CA8, NPAP1, WSCD2, EPHA3, POTEF, WNT7B, KIF19, ZNF560, KCNJ3, OR2T12, ADAM7, AGXT, HOXA3, SULT1E1, LHCGR, OVCH1, PADI1
Column: neu-91-360-s002.docx-0-Transcript
Caption: SUPPLEMENTARY MATERIAL

Genes (12): S100B, NLGN4Y, DDX3Y, UTY, EIF1AY, NTM, USP9Y, ZFY, KDM5D, RPS4Y1, TMSB4Y, HSFY2
Column: neu-91-360-s002.docx-2-Transcript
Caption: SUPPLEMENTARY MATERIAL

Genes (79): DSC3, DMRTA1, HOXA5, IGFBP3, TRMT9B, A1BG, GDF6, PNCK, FMO2, SHOX2, CHRM1, PRKG2, APOLD1, INSC, EPHA3, COL22A1, EGLN3, F2R, HACD1, ANKRD1, HOXA2, SERPINE1, FUT9, SHANK2, AGR2, EN1, ZIC3, PDE4D, WNT16, TRIM71, HOXA3, HOXB2, FER1L6, KRT7, HCN1, IGF2BP2, IL1R2, GLP2R, KLRC3, OLAH, SULT1E1, SLC16A12, HOXB7, PPP4R4, RAPGEF5, MYO16, TDRD9, FCRL5, PPP1R1B, GALNT15, DSG1, HOXB4, FAT3, HOXB5, WIPF3, APOD, HOXB8, DSG2, CXCL1, ALLC, HMGA2, KCNT2, HOXB6, PHACTR3, PSORS1C1, HOXB3, NRG1, TCERG1L, ST8SIA6, DSC1, CYP2J2, SLC38A3, EDIL3, KLHDC7A, PCDH11X, IL33R, SEMA3A, KCNK2, C1orf21
Column: neu-91-360-s002.docx-4-Transcript
Caption: SUPPLEMENTARY MATERIAL

Genes (58): MAFA, FOXI2, KRT6A, COL23A1, AMH, SLC1A2, LMX1A, LAMP5, PRKG2, PPDPFL, CHODL, IL33R, SPATA31E1, GADL1, NEFL, MARCO, AKR1B15, XPNPEP2, ADAM7, ECEL1, ISX, ESRRG, KCNA1, CFHR4, IGF2BP1, S100B, TRDN, IGFL3, RET, MUC3A, SCN7A, NOS1, KCNS1, PTHLH, ADGRF4, UNC13C, RNF128, SOX11, PITX1, LRP2, KCNG1, FUT9, RIPPLY3, PAX2, ANKRD45, ACOD1, ST8SIA1, NUGGC, GABRG1, CLEC2A, KLRF2, TF, CYP24A1, BCHE, MKRN3, PEG10, CHST9, MYOM3
Column: neu-91-360-s002.docx-6-Transcript
Caption: SUPPLEMENTARY MATERIAL

Genes (38): DAPL1, SLC6A3, IGF2BP1, GADL1, MUC3A, RNF128, CLEC2A, ST8SIA1, SLC1A2, AMH, NOS1, CYP24A1, ADAM7, S100B, ECEL1, KCNT2, CHODL, TBX3, KCNA1, KLRF2, TF, GABRG1, MTUS2, ATP13A5, LMX1A, SCN7A, IGFL3, MYOM3, LRP2, TAC3, ACOD1, MARCO, COL23A1, UNC13C, CHST9, RGS6, NUGGC, TRDN
Column: neu-91-360-s002.docx-8-Transcript
Caption: SUPPLEMENTARY MATERIAL

Genes (110): PRKAA2, ADAM22, ZIC3, POU2F3, UGT3A2, MXRA5, SPAG17, SLC6A13, UBTD1, TRHDE, FZD7, SLC4A10, FAT2, SLC22A6, HDAC9, MAL, MBD6, SORD, AQP4, IL33R, KCNH5, KIF23, SLC29A4, AVIL, KICS2, CYP27B1, CCDC141, ZNF324, MAL2, COL20A1, ZNF446, COCH, PRRX1, LRRC2, PCBP3, LOC107983987, MARCHF9, ESRRG, INHBE, MCOLN3, COL4A4, KITLG, ADAMTS19, RGS7, CDC50B, HUNK, SULF1, LRP1B, VWA3A, SVEP1, RSPO3, SAXO6, KCP, CCDC33, NOVA1, COL12A1, CPE, COL8A1, TLCD4, COL4A3, PNMT, GPR158, KCNT1, NTSR1, PIEZO2, GRIA3, TPSAB1, FGL2, H2AC25, B4GALNT2, DDAH1, SLC19A1, METTL1, DSG1, IL1RAPL1, SLC6A1, AEBP1, GABRQ, VCAM1, CHSY3, SCG2, MYOT, HPGD, TRPV6, PAQR5, INHBC, SLC6A12, CLSTN2, KIAA1549L, DLL1, CYP2E1, IL18R1, TWIST1, TFAP2A, PPP1R3C, SFRP1, INSYN1, GP6, SMIM17, PPP1R36, SRPX, NUDT4, PLP1, LEPR, NRXN2, CD200, GRB14, PTCH1, ATP1A2, ZNF536
Column: neu-91-360-s002.docx-10-Transcript
Caption: SUPPLEMENTARY MATERIAL

Genes (269): ADAMTSL3, GSTM5, GRB14, DBX2, FZD7, FXYD5, FAM221B, HPGD, LEPR, DTL, IL18R1, CDK15, AKR1C1, FAT2, PLP1, SNCG, NTSR1, HDAC9, SLC35F3, FOLR1, MMP28, UGT3A2, SLC26A7, MCOLN3, GABBR2, DTX1, DCC, MMP11, LRP1B, ATP1B1, HS3ST5, GRIA3, FGL2, PLPP3, TRNP1, IL1RAPL1, CYGB, VCAM1, SLIT2, GLP1R, COL14A1, SHMT2, GALNT3, LHFPL4, ANKRD65, MT1E, NDRG4, CYP27B1, AMH, FNDC4, SULF1, DACT3, IQGAP3, C14orf39, SELENOV, SCG2, IMPG2, KIAA1549L, MBD6, ADRA2A, ZNF324, PLPPR4, PDGFD, DSG1, CACNA1G, HILPDA, PDE1C, ALPL, ABTB3, B4GALNT2, GALNT12, BMERB1, FAM180A, SLC38A4, TPSAB1, SMIM17, TNC, GSTT2B, PTCH1, CDH6, PTHLH, ZNF446, QRFPR, MYLK4, KCNH5, SIX6, SRPX, ARL4C, COL15A1, PLPP4, MEDAG, CD200, BMP3, MXRA5, SLC38A1, TMEM139, SLC6A1, NLGN1, ABCA6, BIRC5, CNTN4, KITLG, PCSK2, C10orf105, TRIM59, IGFBP5, TNN, GRIK2, CTXN3, CLDN1, FXYD7, HECW2, MFAP4, TPSB2, LAMA3, FBLN1, DLL1, MELK, HS6ST3, SYT7, SMAD9, PITX1, HPCAL4, TMEM236, PPP1R1B, PRAG1, GP6, ANK3, PHYHIP, LDLRAD2, EGF, CCDC141, TRIL, PPP1R3C, MMP16, PCBP3, CDH23, ZC2HC1C, ROR1, VIT, PRKG1, ANO3, UBTD1, IQSEC3, SVEP1, SAXO6, KICS2, SLC4A10, GUCY1A1, SERPINF1, PAQR5, MFAP5, TEKT3, ADGRL4, LYPD6, ACRV1, SORD, TTC29, PNMT, LRP4, TWIST1, RET, SLC19A1, H2AC25, CHI3L2, RASSF2, EXO1, METTL1, AKR1B10, INMT, VNN1, CCNB3, PCDH19, PROX1, JPH1, EPS8L3, SLC16A9, ST8SIA1, KIAA0319, COL4A4, CDC50B, COL7A1, POU2F3, PRKAA2, MCM10, CA12, LGI4, AR, PRSS35, CPNE5, SAA2, ADAMTSL1, MUC12, SYTL2, BCAR3, SFRP1, NAV3, CCL14, IL33R, KCNMA1, MAL2, LMO4, NOVA1, KCNMB4, AVIL, CALCRL, SLC29A4, FMO1, FYB2, CD52, MSTN, TRAF5, OVCH1, PI16, ADAMTS8, CTSV, ADAMTS19, CD177, RSPO3, CPXM1, RGS22, SHISA9, KIF23, SRCIN1, FGF10, SH2D6, COL8A1, PTGER2, CPE, NT5C1A, AEBP1, NCAM1, CLEC11A, INSYN1, KCNS1, ESRRG, SRL, NXPE2, CYP2E1, TNFSF4, DHRS9, KCNT1, RHOBTB1, HSPA2, NRXN2, RCAN2, COL12A1, PRRX1, SELE, GRIN2D, INHBC, FXYD1, LRRC2, ISLR2, GABRE, PRKG2, SFRP2, PPP1R36, ADGRB1, PDK4, OR13D1, SOX2, VIPR2, TRDN, COL23A1, FAM107A, CHSY3, CDKN2A, GADL1
Column: neu-91-360-s002.docx-12-Transcript
Caption: SUPPLEMENTARY MATERIAL

Paper: PMC9287111
